Paper: PMC3016286
Source: Rummagene, which extracts columns of genes from supplementary tables. Genes are given as human symbols even where the study used another organism, and not in the table's order.

Column: 1476-4598-9-314.nxml--Gene_symbol
Caption: MM cells as compared to nontransformed human mesothelial cells LP9/TERT-1 (p ≤ 0.05) (Table **3**)  Microarray analysis showing endogenous levels of ATP-binding cassette genes in HMESO MM cells as compared to normal mesothelial cells (LP9/TERT-1) (p ≤ 0.05)ABCG2ABCA1ABCA8ABCC3ABCB1ABCG1ABCC4Transporter 2, ABCB (MDR/TAP)ABCA2ABCC5ABCA7
Genes (10): ABCA1, ABCA2, ABCA7, ABCA8, ABCB1, ABCC3, ABCC4, ABCC5, ABCG1, ABCG2
